Paper: PMC4411414
Source: Rummagene, which extracts columns of genes from supplementary tables. Genes are given as human symbols even where the study used another organism, and not in the table's order.

Column: mmc2.xlsx-Sheet1-Unnamed_6
Caption: Supplementary material 2List of 32 mutations homozygous in the proband but heterozygous in his parents
Genes (28): MKNK2, CNTNAP5, AKNA, CMTR1, DNAJB13, TAF1L, BAD, SBF2, SLC35F3, CFAP65, SP100, RNASEH2C, BUB1, FCN1, DNM1, RAPGEF1, PAAF1, CKAP2L, TJP2, LRTOMT, STKLD1, FADS2, SYNE2, DNAH11, IMPDH1, ARMH4, IRAG1, SVEP1
